Paper: PMC5774388
Source: Rummagene, which extracts columns of genes from supplementary tables. Genes are given as human symbols even where the study used another organism, and not in the table's order.

Column: etm-15-02-1339.nxml--Gene
Caption: the combined study than those in screening study, with sensitivity to ≥1 anticancer drugs (**Table XII**)  Summary of results for screening and replication study of 35 single nucleotide variants associated with sensitivity to cytotoxic anticancer drugsGeneACVR2APTGS2GPR124aIKZF1MSH6CCND2EGFRZNF521ALKAKT1STK36SDHAPDE4DIPLIFRbWRNMLL3UBR5NBNTCF7L2CSMD3BIRC3BCL11AFLT3DICER1NOTCH4IKBKEPER1BCL10ASXL1
Genes (69): ADAMTS20 ADGRA2 ADGRB3 AKT1 AMER1 ASXL1 ATR BCL3 BCL6 BRIP1 CDH1 CDKN2A CMPK1 CRBN CRTC1 CYP2C19 CYP2D6 DDIT3 EP300 ERBB3 ERCC1 FANCD2 FAS FH FLCN GNA11 HNF1A IKBKE IL2 IL21R ITGA10 KAT6B KDM6A KDR KEAP1 KIT LRP1B MALT1 MDM4 MEN1 MPL MSH2 MTRR MYH11 NOTCH1 NTRK1 NUMA1 PALB2 PAX3 PAX7 PDGFB PDGFRB PIK3C2B PIK3CD PIK3CG PKHD1 PLAG1 PRDM1 PTGS2 PTPRT RECQL4 REL RUNX1 SAMD9 SMO TAF1L TCF12 TET1 TNFAIP3

Column: etm-15-02-1339.nxml--Unnamed_4
Genes (7): EXT2 FGFR4 MALT1 MLH1 PLEKHG5 PTCH1 ZNF521

Column: etm-15-02-1339.nxml--Unnamed_5
Genes (27): ACVR2A AKT1 ALK ASXL1 BCL10 BCL11A BIRC3 CCND2 CSMD3 DICER1 EGFR FLT3 IKBKE IKZF1 KMT2C MSH6 NBN NOTCH4 PDE4DIP PER1 PTGS2 SDHA STK36 TCF7L2 UBR5 WRN ZNF521
